Paper: PMC12569094
Gene lists read by software from the paper's tables and supplementary files (Rummagene). Names were converted to human gene symbols, whatever the organism studied; row order is not kept.

Column: 41467_2025_64562_MOESM12_ESM.xls-FigureS12-Unnamed_1
Genes (15): BAG6 BBS9 C12orf57 C2 C3 C3orf18 C4A C6 C9 CLIC1 GPANK1 MSH5 PPT2 PRB3 WHR1
